Paper: PMC6714804
Source: Rummagene, which extracts columns of genes from supplementary tables. Genes are given as human symbols even where the study used another organism, and not in the table's order.

Column: JVI.00714-19-sd003.xlsx-Beau_vs_Mock_TS_down-Unnamed_1
Caption: Supplemental file 4
Genes (96): MTSS2, ABCF3, NES, WLS, CP, SLC25A5, LRP2, PRSS35, PLEKHS1, FTH1, CHGB, WBP1, DCDC2, BAHCC1, GOLGB1, SDK1, SNX17, MEMO1, CD24, GNAO1, CCDC6, HMGB1, BMS1, PRELID1, XPO5, MXRA5, SCD5, RNF20, UBTF, IDE, VNN1, PPL, RAB3IP, UGP2, SLC7A5, SNX12, SPP1, CD59, IGF1R, SEC63, LAMB1, MORN4, CBFB, TTYH3, PYGL, BPGM, TBC1D15, LRIG3, NT5DC2, ABCA2, PGRMC1, CAD, WIPI1, SERP1, PPFIBP1, HTRA1, EPB41L1, OTUD5, NPNT, SORBS2, TF, RAB34, ARL1, RAPGEF3, ANGPTL2, RAB5B, SMAD4, SLC26A3, YAP1, CYB5A, FADS1, CDC42SE2, MAP1A, RCN1, DCXR, PA2G4, SMARCC1, APOA1, DAPK3, CDCA7L, NATD1, WWC2, HK1, SLC39A14, SLC16A1, HMGB3, EDEM3, BMF, ALDH2, PPP1R9B, DPYSL3, MORF4L1, NID1, H1-10, ACTA1, EIF3F

Column: JVI.00714-19-sd003.xlsx-M41_vs_Mock_TS_down-Unnamed_1
Caption: Supplemental file 4
Genes (92): GTF2IRD1, RAPGEF3, COL5A1, PRKG1, MXRA5, CIB1, LRP2, NRP1, SCD5, DCDC2, PEBP1, TTYH3, PLEKHS1, APOB, PPFIBP1, CD24, COL12A1, CAVIN2, ME1, G3BP1, CYB5A, BTF3, OAT, PCNT, PRELP, RAB11FIP2, PLEKHG4, CP, TSPAN7, MTSS2, FHOD3, HMGB1, PGRMC1, HMGB3, PROS1, CSRP1, VIM, B4GALT6, NATD1, RCN1, EGR1, IL34, BZW2, SPON1, PHLDB2, CFL2, RAB5B, TPT1, CHGB, TBL1X, BPGM, SDK1, LAMA1, EVL, NME2, UBTF, CARHSP1, DAPK3, VCAN, PRSS35, TF, ANGPTL2, FADS2, PRUNE2, POLR2L, EDEM3, APOA1, YAP1, WWC2, SEPTIN11, TFRC, BMF, IGF1R, COL4A2, PELO, BMS1, FILIP1, RAB3IP, ACTA1, SPP1, PA2G4, INHBB, NRK, EPB41L1, FAM20C, SMARCC1, NPR2, NES, LAMB1, SPTBN1, GNAO1, EIF3H

Column: JVI.00714-19-sd003.xlsx-Beau_vs_Mock_TS_up-Unnamed_1
Caption: Supplemental file 4
Genes (85): ZBTB49, ZNFX1, LY6E, PHF11, IFIT5, IL12A, USP18, UMODL1, CD274, MAML3, NMI, GDPD4, PARP12, TTC3, TNIP2, HELZ2, PPM1J, RASSF5, HSPB9, PIGA, MOV10, CMTR1, IFNB1, CAMKK2, IL6, NKX6-1, ATF3, RSAD2, TLR3, CD83, EPSTI1, MSX2, GADD45B, RGS2, ELF3, ISL2, GATA3, FOXS1, SLC46A2, IRF7, OASL, SCEL, SOCS1, TIPARP, SPTBN5, IKBKE, TFPI2, PFKFB3, GEM, MX1, STING1, STAT1, TRANK1, NR4A2, ADAMTS1, TRAFD1, IL13RA1, KLF4, NLRC5, EIF2AK2, SLC2A6, CMPK1, PARP14, PARP9, CASZ1, DDX60, RRAD, HAS2, ATP10A, SOCS3, ANGPT1, RNF213, SNX10, ZC3HAV1, PMAIP1, BIRC2, GGT5, IFIH1, BCO1, FAM149A, CH25H, KLHL10, LRP3, B3GNT7, TNFAIP3

Column: JVI.00714-19-sd003.xlsx-M41_vs_Mock_TS_up-Unnamed_1
Caption: Supplemental file 4
Genes (83): HSPB9, ELF3, NLRC5, CR1, PFKFB3, IFNB1, DDX60, HAS2, TRIM25, RNF213, GGT5, SOCS1, ZFAND2A, GATA3, BCO1, PARP9, IL12A, STING1, IFIH1, TNFAIP3, CMPK1, IL6, SLC2A6, PDK4, EPSTI1, TNIP2, SNX10, TRANK1, SPTBN5, B3GNT7, NR4A2, BIRC2, LRP3, TLR3, STAT1, PARP14, CMTR1, MOV10, FOXS1, NKX6-1, PMAIP1, IFIT5, NT5C3B, CD274, PIGA, GADD45B, KLHL10, SQSTM1, USP18, RSAD2, OGFR, TIPARP, CH25H, ZC3HAV1, CD83, IL13RA1, ZBTB49, ADAMTS1, TRAFD1, EPB41L3, ANGPT1, FAM149A, ZNFX1, EIF2AK2, GDPD4, STAT2, PARP12, RASSF5, ISL2, HELZ2, MX1, CASZ1, IFI27L2, IKBKE, PHF11, PPM1J, IRF7, TAP1, LY6E, ATF3, SCEL, OASL, CAMKK2

Column: JVI.00714-19-sd003.xlsx-Beau_vs_Mock_TL_down-Unnamed_1
Caption: Supplemental file 4
Genes (97): SPOPL, MANBA, USP53, RBM39, LRRK1, LYST, DENND3, SPECC1, SDC4, HIVEP3, VPS13D, USP34, IFNAR1, COG7, NAV2, TTC3, CFLAR, PRKDC, DDX20, RB1CC1, CH25H, C3orf52, STING1, PIK3CA, PKHD1, MYH15, TRAF3, HIVEP1, KRT14, IL13RA1, ATG2B, CD83, ZBTB20, MDM4, SETBP1, CP, RNF213, PTPN21, PPFIA1, MYLIP, ZBTB11, HAS2, ARSI, JAK2, NRIP1, ROCK1, NIPAL3, ST3GAL6, EEPD1, PKD2, TIPARP, KANSL1L, TNFAIP3, PPP2R3A, TBC1D9, SIPA1L1, HTT, DLL1, DSP, SDK2, SIPA1L2, ZBTB17, MDN1, PLEKHG1, FRY, CASKIN2, HERPUD1, ABTB2, PHF11, DENND4A, HIVEP2, KIAA0232, ZNF518A, RBM17, PCDH9, ARRDC3, CDCA4, RBM6, EIF5, LAMA3, SLITRK2, CLDN5, UBE2J1, CDH17, ADAMTS1, UBE3B, SHROOM1, CD274, EXOC3, CKB, PFKFB3, EFR3B, BIRC2, REL, HECTD4, ERCC6, PRICKLE1

Column: JVI.00714-19-sd003.xlsx-M41_vs_Mock_TL_down-Unnamed_1
Caption: Supplemental file 4
Genes (98): ELF3, PFKFB3, IL17RA, IL13RA1, MYLIP, CNBP, PELI1, ARRDC1, PACSIN3, TUBA4B, BIRC2, COG7, ARRDC3, FRYL, RPL37, NIPAL3, PRDX1, SARAF, RPS19, PKD2, TTC3, ELF1, POLR1A, BAG3, PSME4, ATG2B, ZBTB20, HECTD4, IL6, DLL1, EXOC3, ATP13A1, CSRP2, EFR3B, USP34, ARPC1A, DUSP8, TXNRD1, ZBTB17, REL, CKB, PNPLA2, RPL31, MPDZ, HIVEP2, RPS3A, SDC4, DENND4A, ARFGEF1, KLHL21, RBM6, GAPVD1, NPC1, YWHAZ, SERINC2, VIRMA, EIF5, CASKIN2, MED14, ADAMTSL2, PKD1, SETBP1, KRT14, TIPARP, RNF213, FYCO1, RBM39, ELL, ZC3H12A, TNFAIP3, RB1CC1, EEPD1, IVNS1ABP, TRAF3, GADD45B, PCNX1, CDH17, KANSL1L, HECTD1, HSP90AA1, ABL1, HERPUD1, PRICKLE1, PIK3AP1, AP1G1, UBQLN1, TRAFD1, NRIP1, KDM3B, UBE2J2, KLF6, HERC1, PCDH9, IFIT5, ADAMTS1, IRF7, HSPA8, DENND3

Column: JVI.00714-19-sd003.xlsx-Beau_vs_Mock_TL_up-Unnamed_1
Caption: Supplemental file 4
Genes (94): RPL14, RPL22, RPL31, PRELID1, RNF20, COX4I1, SLC25A5, EIF3H, CNN2, PPDPF, RPS17, SUB1, FADS2, UBTF, TOMM6, RPS25, H3-3B, CFL2, RPS19, SCAMP2, ZNF423, RAB7B, UBE2Q1, YBX1, SMAD4, GATAD2B, TLCD1, YIPF3, ABCF3, GOLM2, CHMP7, RPL32, ARPC1A, PLPP2, TMSB15B, EIF1, ITM2B, RACK1, CHMP3, AP3S1, PPIC, NMRK2, ITGB5, MORF4L1, FBXW7, RPL38, RPS4X, YIPF4, RSAD2, SERP1, C12orf57, ACTA2, FBXW5, ARF6, ARHGDIA, NFYC, TPT1, RPL37, DCTN2, THOC5, COPS5, IRAK2, TMBIM1, CDCA2, CSNK2A2, OASL, TUBB3, SFXN1, RPS3A, COX7C, RHOA, SLC6A8, SMARCD2, EIF5A2, PRELID3B, HEXIM1, RPL3, PAWR, PPM1D, PA2G4, PNRC1, SNX17, ARPC5, CYSTM1, NUFIP2, GIT1, CSRP1, MTSS2, H1-10, ARL1, RASSF3, TMSB4X, TNIP1, UBE2S

Column: JVI.00714-19-sd003.xlsx-M41_vs_Mock_TL_up-Unnamed_1
Caption: Supplemental file 4
Genes (44): RPS19, TPT1, RSAD2, CFL2, MT-ND6, TMSB4X, EIF3H, RPL37, YWHAZ, RPS8, RPL35, TAGLN2, CSRP2, RPS25, RHOA, TPM2, RPL36A, PNRC1, CSRP1, DCTN2, SERP1, MDK, RPL38, CNBP, ARHGDIA, TPM1, ARPC1A, RPS3A, DAPK3, TPM4, PA2G4, OASL, TMSB15B, RPL21, HMGB1, S100A6, RPL31, CSNK2A2, CHGB, MXI1, MAPRE1, IFIT5, NFE2L1, TUBB2B

Column: JVI.00714-19-sd003.xlsx-M41_vs_Beau_TS_down-Unnamed_1
Caption: Supplemental file 4
Genes (42): SOCS1, SCAF11, DUSP6, ANKRD1, PLK2, ANKRD28, SPECC1, ANGPTL4, TFPI2, IL6, PMAIP1, IFNB1, HAS2, ATP10A, IFNAR1, KLF4, LIF, NR4A3, GEM, DDX60, IFIH1, SPRY2, MYH15, PTGS2, GATA3, MANBA, SLC46A2, RRAD, THBS1, SERINC2, RCAN1, KLF6, EGR1, ADAMTS1, TTC3, EDN1, TNFSF15, TNFAIP3, MINDY3, CCN1, EDN2, CH25H

Column: JVI.00714-19-sd003.xlsx-M41_vs_Beau_TS_up-Unnamed_1
Caption: Supplemental file 4
Genes (6): SQSTM1, HERPUD1, FTH1, HSPA5, HSP90AA1, HSPA2

Column: JVI.00714-19-sd001.xlsx-Sheet1-Unnamed_0
Caption: Supplemental file 4
Genes (372): PTPN21, RAPGEF3, EDEM3, IGF1R, IRF7, HK1, CLDN3, ALKBH1, SQLE, TTC3, IFIH1, USP5, RRAD, ABCF3, GALNT1, NT5DC2, PPP1R8, PSMD2, GNG5, FADS1, PRUNE2, EPB41L3, HSPA2, SPON1, ADAMTS1, EIF3F, MX1, HSPA8, SNRNP200, TRIB2, TBC1D10A, RAB11FIP2, PACSIN3, PSMD4, SCEL, ALDH2, DAPK3, FADS2, TIPARP, KLF4, WWC2, LRP3, NAV1, SPP1, NATD1, B4GALT2, IFIT5, CTNNAL1, EPHA4, PSMB7, CH25H, CDCA7L, ZER1, SPHK1, KLHL10, PRKG1, CBFB, FAM149A, NAA25, SCAF11, SBDS, NSD1, WSB1, G3BP1, TRIM25, SEC24D, MEMO1, RCAN1, EPB41L1, MTSS2, FDFT1, THBS1, IDE, FOXS1, TNFSF15, SERINC2, NLRC5, MAML3, CARHSP1, PLEKHG4, EIF2AK2, PARP12, CCDC6, DOT1L, DDB1, LRRK1, MMP13, PRSS35, TNFAIP3, ZBTB21, VCAN, NR4A3, NRP1, MORN4, WIPI1, ADRM1, ZFAND2A, SPRY2, SLC45A3, PPFIBP1, XPO5, POSTN, TNIP2, INHBB, FTH1, SPECC1, TRAFD1, TFG, MAP1A, ISL1, HSP90AA1, CYB5A, BPGM, PARP14, CLC, PDE4B, CHD7, STING1, CD274, PAICS, IKBKE, TMEM9B, LCLAT1, MYH15, KRT14, MAP4K4, PLEKHS1, ALDOC, PTGS2, MXRA5, XBP1, FBXO32, SOCS1, SOCS3, OTUD5, PPIA, IFNB1, IL6, PDCD4, HMGN2, PPP1R9B, DCXR, CAMKK2, NFKBIA, HTRA1, DLL1, BCO1, SURF4, HSPA5, ARHGAP32, SGF29, ACTG1, RAB5B, SNX12, OAT, COL12A1, PSMD13, CD83, SAR1A, UGP2, ABCA2, MORF4L1, ACOT9, CHGB, XPO7, COL3A1, CLDN1, CSF3, POLR2L, PSMD3, TFPI2, GNAO1, APOA1, EGR1, SLC46A2, ZNFX1, LIF, ACTA1, PSMC5, CP, WSB2, LRP2, PFKFB3, MINDY3, B3GNT7, HAS2, SDK1, EDN1, VEGFA, CALR, SLC7A5, MYO1D, OGFR, NR4A2, LAMA1, CMPK1, TBL1X, IL34, ADAM9, RCN1, CBLB, CASZ1, PAWR, PEBP1, RHOB, PCNT, SPTBN1, TXNRD1, NMI, ANP32E, ATF3, FHOD3, SORBS2, TUBB, MPP1, SEC63, MOV10, CMTR1, STAT1, TSPAN7, ANGPT1, RAB34, IGF2BP2, RFLNB, HMGB1, RRAGD, RNF213, PA2G4, FILIP1, GEM, ZC3HAV1, APOB, VNN1, ANKRD1, RASSF5, FAM20C, PSMB2, HELZ2, MANBA, SLC2A6, SLC25A39, UMODL1, PEAK1, PDK4, PCDH9, WEE1, PPM1J, RNF20, DCDC2, NPR2, BMS1, LY6E, SEC24C, OASL, TBC1D15, GOLGB1, ATP10A, COL4A2, ANGPTL2, ATP5F1B, NFKBIZ, EIF3H, CDC42SE2, TPRG1L, ME1, PROS1, PPL, GATA3, ZDHHC5, SLC26A3, DDX60, EPG5, BMF, BTF3, PTCH1, MGST3, TMBIM1, SNX10, PLK2, TET2, RSAD2, EDN2, SQSTM1, DAB2, RBBP4, GDPD4, PHF11, NT5C3B, DALRD3, PELO, STAT2, MAP3K5, TPT1, SEC22B, HIVEP3, ANKRD28, TAP1, EDEM1, TRIM3, RASGRP1, PARP9, EVL, HMGB3, SERP1, CDH17, CAD, ARRDC3, RPL14, PIGA, USP18, ARL1, SPTBN5, TJP2, GPX3, SMARCC1, TF, JUP, PM20D2, B4GALT6, SLC25A5, YAP1, IL13RA1, PRELP, HSP90B1, PRELID1, H1-10, GGT5, PYGL, CFL2, MED12, SLC16A1, RGS2, GADD45B, DPYSL3, IL12A, MSX2, TTYH3, EPSTI1, IFI27L2, TLR3, LSS, ASS1, WLS, MYCN, CTSD, NID1, TRANK1, HIVEP1, PGRMC1, ZBTB49, IFNAR1, NES, HERPUD1, CCND1, PPDPF, LRIG3, KLF6, NPNT, CCN1, SLC39A14, ELF3, LAMB1, ANGPTL4, PHLDB2, ZNF207, DUSP6, NFKB2, BIRC2, PAFAH1B1, EIF3K, RAB3IP, ILF2

Column: JVI.00714-19-sd002.xlsx-Sheet1-Unnamed_0
Caption: Supplemental file 4
Genes (422): NAA15, NUAK2, RPL3, AP3S1, ERCC6, SMARCD2, DHX40, RBBP4, STING1, RASSF3, HIVEP1, RAP1B, HSPA8, RPS8, PNRC1, SEC24C, TAGLN2, SPRYD3, ERGIC1, JUP, IL17RA, COPS5, KLF6, BIRC2, MYLIP, PSME4, INSIG2, KIAA0232, RPL31, TIPARP, ELF3, OASL, NLRC5, UBQLN1, GAS7, ITSN2, ACOT9, MANBA, RHOA, EIF5, HSPA2, YIPF4, USP34, RBM17, IDH2, EDN2, DENND2D, MARCKSL1, EIF5A2, PRELID3B, FADS2, WAC, DENND3, CNOT9, CDON, COPS3, H3-3B, PRDX1, CLIC2, PLEKHA7, LPP, ZFAND5, PKD1, FYCO1, UCK2, HNRNPA1, POSTN, PTPN21, CDC42SE1, HERPUD1, NDUFB10, NAV2, FBXW7, SLITRK2, ETS2, VPS13D, ARFGEF3, MPDZ, KLHL25, DAPK3, RPS25, POLR1A, CDH17, ROCK1, CPAMD8, KIDINS220, CHGB, YIPF3, MDK, NMRK2, XPO7, SERINC2, UBTF, NUFIP2, UBE2J2, TTC3, TPM4, C12orf57, SNX14, AEBP1, NAA25, FAM20C, GATAD2B, RAB7B, ST3GAL6, KIF4A, MYH15, NIPAL3, MT-ND1, RPL35, PCDH9, NR4A3, PTTG1IP, ABTB2, ATP6V1D, TBC1D9, ABCA1, ITGB6, NR1D2, DMXL1, CKB, TOR4A, CNPY3, INTS1, ARPC5, OSBPL5, RPL15, CDCA4, DLL1, ARHGAP17, PKD2, USP19, FOXS1, SLC25A5, IFNB1, DDX20, YWHAG, YBX1, ELF1, IFITM3, TRAFD1, TAOK3, SULF2, CNN2, MT-ND6, SHROOM1, PRICKLE1, LAMA5, IVNS1ABP, KRT14, IER5, CD274, SCAF11, MAP3K5, ADAMTSL2, DENND4A, RB1CC1, CSRP1, FNDC3B, BTBD9, ARSI, LMNB2, PLEKHG1, ARHGDIA, TPT1, UBE2J1, SFXN1, SARAF, MED14, PA2G4, RBM39, RPS3A, MTSS2, MT-CO1, TNFSF15, ISL2, EPG5, IL6, CFL2, TNFAIP3, SYNC, RPL37, ANGPTL4, PPP1R9B, ZSWIM8, ARPC1A, ITGA2, LAMC2, NPC1, HSPBP1, MMP11, LAMB1, ACTA2, C1R, THOC5, HSP90AA1, HAS2, TNIP1, USP53, IL13RA1, SCAMP2, RRAGD, PPFIA1, SOAT1, TACC1, NFYC, MYC, KLHL21, TBC1D10A, RGL1, DSP, CFLAR, GIT1, CCND1, UBE2D2, GALNT1, PELI1, SIPA1L1, ATN1, GAPVD1, FKBP3, HECTD4, PRELP, NFKBIZ, SPECC1, RPL38, COX4I1, FAT1, N4BP2, ZBTB17, PKHD1, SMC6, DKC1, SLC35E3, ETFA, EPHA2, TAX1BP3, ZBTB11, SLC6A8, ABCF3, REL, SSH1, TSC22D1, ARFGEF2, RPL21, PRKCB, RNF20, MARCHF6, SETBP1, C3orf52, CSNK2A2, TMBIM1, GJC1, NOL11, PSMB2, RACK1, KLHL18, MAPRE1, FABP7, PHF11, TUBB2B, PLPP2, TRAF3, CH25H, ADRM1, PIK3CA, DBN1, TUBA4B, ZBTB20, SOCS1, MXI1, ARHGAP29, MICAL2, MPP1, UBE3B, BRD8, PNPLA2, RPS17, RAB5B, RNF121, BAG3, ENAH, TMSB4X, DARS2, ZC3H12A, IL34, KDM3B, HIVEP2, ARHGEF18, DNAJB11, HERC1, GDA, DUSP8, PRELID1, RBM6, THOC2, HSPA5, CTPS1, SDC4, IRAK2, MMD, DCLRE1A, ARL1, ARFGEF1, DNAJA4, ARF6, CLDN5, ASS1, KANSL1L, SLC41A2, FRYL, TUBB3, TPM2, TNRC18, ARRDC3, RPL22, NPLOC4, RSAD2, ADAMTS1, PACSIN3, MDN1, MSX2, AFAP1, FBXL15, LMTK2, MORF4L1, FBXW5, HIVEP3, TRPC4AP, DAB2, PIK3R2, PPM1D, TP53BP2, CALD1, RPS4X, ITGB5, CDK6, HTT, G0S2, COX7C, NRIP1, CD83, DDX3X, TOMM20, COG7, RNF213, OSBPL6, TPM1, GOLM2, RNF19B, PAWR, GLS, SGK1, VIRMA, VWA1, PPIC, RBBP8, THY1, CSPG4, EFR3B, PPP2R3A, JAK2, PPDPF, SDK2, HMGB1, RAB34, EIF1, NFE2L1, RPL36A, ANKRD28, FBXO32, CHMP3, CASKIN2, MINDY3, SLC4A11, TLCD1, CHMP7, COL3A1, SPOPL, ADNP, ATG2B, EEPD1, SNX17, PRKDC, FST, PFKFB3, ZFAND2A, PSMD3, ITM2B, SUB1, EXOC3, SIPA1L2, BTF3, SEC24A, ZNF518A, PAF1, PRKAR1A, HK2, SEC24D, CD44, HNRNPA3, MDM4, RPL14, LRRK1, LAMA3, TXNRD1, SYNCRIP, LYST, FRY, CDC42, RPL32, EP400, CCSER2, ANP32B, RC3H2, DCTN2, TRIB2, UBE2Q1, TNKS, SACS, EIF3H, IFNAR1
